Gene lists read by software from the paper's tables and supplementary files (Rummagene). Names were converted to human gene symbols, whatever the organism studied; row order is not kept.

Genes (15): ADGRG6, CRHBP, CYP26C1, DHRS12, GUCY1B1, MAP7D3, MCTS1, MT2A, PDZD2, PFN2, PIGZ, SPNS2, TACR3, ZNF281, ZNF667
Column: pgen.1002781.s011.docx-0-Gene_symbol
Caption: again presented with aberrant CpG hypermethylation in both AML subtypes in this current study (**Table S5**)  Genes with recurrent aberrant DNA methylation by HELP that were validated by ERRBS. Listed are the fifteen (out of a total of eighteen) genes covered by both assays that were hypermethylated in the current study.(DOCX)  Click here for additional data file

Paper: PMC3380828
